Source: Rummagene, which extracts columns of genes from supplementary tables. Genes are given as human symbols even where the study used another organism, and not in the table's order.

Genes (713): H2BC8 GXYLT2 NUF2 NRM FAS FAM222A HLA-F RND2 RELB TMEM266 SPC24 EMILIN2 CDKN1A ITIH3 MYO5A LRRC39 PON3 APOL3 CFHR5 TMEM182 CDC25A OPRL1 ARHGEF16 PLXNA1 CHEK1 KIF23 HLA-B TRIM31 RSAD2 SLC51B GPRC5B TMEM178B IL21R RAB7B TROAP AEBP1 BIRC3 TRIM22 IFI44 COL8A2 TOP2A SORCS2 CENPA AEN ROR2 CXXC4 E2F3 RHBDF1 KNL1 DNAJC12 CYP3A4 KCNAB2 SKA1 H2AC12 FBLN2 CHAF1B IFIT2 DIAPH3 IKBKG STMN2 WIPF3 P4HA1 CDT1 CDCA5 TENM3 GALNT17 CYP1A1 LAMP3 DHRS7 CTNNA3 CLCF1 SNX20 MMP9 DEFB1 DLGAP5 SYT7 SNX10 NCAPH MMP7 MAMDC4 CCNB2 H3C15 FLNA RCAN3 GPT2 PLP2 GLIS2 BACE2 SORCS1 MELK HGD NCAPG PDGFA ADAMTS2 GCDH RIGI TTC9 TMEM151A CD6 NEDD4L PRSS51 H1-5 CENPF TUBB3 KIF20A RNF152 COL4A4 GFRA3 E2F2 IL2RG TFF3 HS3ST2 SLAMF8 IFIT3 SIT1 NDC80 FGG LGSN KRTCAP3 NRSN2 MACROH2A2 SAMD9L HLA-A LDLRAD1 TCF19 IGFBP2 IVNS1ABP ANXA2 HAPLN3 CCND1 IL32 MKX FGB SLC19A1 CPZ C2CD4A VWA3B PRAMEF33 PYGB SLC19A2 GP1BA IFIH1 CAP2 SPC25 LPL SPOCD1 MEGF10 CMPK2 MDK STIL ZWINT MAT1A GABBR1 SLC12A3 PBK ARHGAP11A CDKN3 FOXP3 FANCI MX1 HERC6 IFITM1 RASEF GPNMB LRRC31 MOXD1 DOK7 CENPH H2BC11 SLC15A3 HAUS4 NOD2 MT1B EDN2 C9 GPC3 MAPT MCM2 DIPK2A TACC3 PRTG SLC35G1 BRCA2 ITGBL1 RTN1 PSMB9 ZNFX1 UBE2T EMP1 INSYN1 PTPN7 CENPI NUDT13 ADAMTSL5 RPS27L SULF2 ZNF536 PRAMEF10 AGRN SCN9A CRLF1 CFAP206 SLC23A2 FBLN5 COMP TAP2 CENPV CCL21 DCN GALNTL6 LIF BLK CIP2A ZSWIM5 NEIL3 COL16A1 RTKN2 KCNC2 OLR1 CCR7 ECT2 ITGA6 CCL19 CYP11A1 GNAZ BIRC5 NR4A3 E2F7 IGSF1 UNC79 FABP4 RRM2 EPHA3 AJUBA CLSPN FMO1 KANSL1L PAQR4 SLCO4C1 FCAMR CYP2C19 FANCD2 HSBP1L1 UBD METTL27 HEPH KIF7 HMMR FGA EDAR TRPC3 IGSF3 TK1 MEIOC ZNF385D PTTG1 GINS4 FCGR1A RNF157 HECW1 APOF FHIP1A CLIP2 HELLS TUBG1 AQP6 PMM1 POLQ HJURP ZYG11A PCK1 PARPBP SAMD11 LYZ TNFSF8 ELFN2 ANLN DTNA IL4I1 SPP1 SLC1A2 UNC119 SCUBE2 CILP2 CD24 CERCAM IL1RAP LOXL1 MKI67 ZNF367 PLP1 KLHDC1 ASXL3 CLDN11 H3C13 FASN C11orf71 GRIK3 CAPG IL27 KIF2C HELZ2 MAP1A C6 RHCE RACGAP1 PODN CENPE H3C11 H3C12 STRIP2 NLRC5 H2AC11 TNIP3 REXO5 H4C1 REG4 CDCA8 H2AC14 PCSK5 BBC3 ASPM IGFBP6 FBXO2 GCAT USP18 KIRREL1 CEMIP ACADSB PLAU CCDC9B NELL2 IQGAP3 OIP5 PRSS3 FAAH2 AASS CENPM TTK TAP1 E2F8 LRRC8E CCL14 CSAG3 TPPP2 BTNL8 LEAP2 MCM6 PADI1 FAIM NALCN ZBP1 LGALS3BP TMEM88 INMT ISG20 TBC1D3E MND1 EPHB2 HSD17B11 LTBP2 OMG SKA3 WDR62 ZNF804A TNFSF15 FOXM1 IGFBP7 ASF1B IFI44L KPNA2 MCM10 CHST9 BHLHE41 B3GNT5 GEM CSPG5 MAPK8IP2 RNASE1 TLR7 DCSTAMP NEK2 TNFRSF12A CCL22 AOX1 CXCL11 RAD54L EPSTI1 LAMC3 SCUBE1 SDCBP2 SLITRK3 PCDH20 CCDC196 OAS3 PHF19 EME1 RASL10B GPR132 PARP12 THY1 CD28 CNTNAP1 UBE2C RALGPS1 CLVS1 PTGDS PRC1 GINS1 MSX1 MTHFD1L SERPINE1 CENPK ETV7 DEPDC1 RPS6KL1 NIBAN2 BTN3A3 GPRIN1 CRACD PTGIS PACSIN3 IFI30 OAS2 KLHL32 GLI1 FDXR CXCL10 ALDH3A1 KCNH7 LGALS9 SPINT2 CRYAA TRIM69 FOXL1 H3C8 COL5A1 CYP1A2 OAS1 ADCY10 PDGFRB THBS2 DUSP8 IFI27 CDKN2C OSBPL6 KL PFKP AZGP1 MX2 DERL3 SPATA21 SLC37A1 EXO1 IFI27L1 PPP1R1A RTP4 TYMP ARHGEF4 CCR5 TP53I3 RNF213 ORC6 RPS6KA1 NOTUM HPRT1 ERICH5 BICDL1 NAT8 EHD4 SCARF2 RMI2 ARHGEF39 MCTP1 LOC102724652 CHN1 PIGR CD5 TMEM229B CLXN KIF15 LAMA2 CCNA2 KIF24 RFX5 DIRAS3 CIDEC C4BPA SUSD2 CNKSR2 LAMA3 SACK1G CENPU ZFP1 COL3A1 H2AC13 DBNDD1 RAD51 MCM5 ITK GPR78 PTGIR VCAN MCM4 IGF1 XAF1 SPATA18 BUB1 PTPRT H2BC17 TMEM232 FABP5 H4C8 ORC1 PLCH2 AKR1B10 COL1A2 C9orf152 SERPINB8 WDR76 NUSAP1 TNFRSF9 FEN1 MEOX1 HSH2D ITGA3 FAT1 QSOX1 H3C14 RGS16 MICB TOMM40L GALP ADGRG2 COL28A1 TP73 NAAA GPC4 CD4 SAMD9 KLHL29 GINS2 SPINT1 COL1A1 CXCR3 CLMB CAPN2 LAMC2 ITIH4 CSAG2 CD109 ESCO2 ISG15 SRC TIGIT PHLDA3 ADAMDEC1 CDC20 SLC12A1 LEF1 PCSK2 SLC1A7 MMP23B IQANK1 KBTBD11 ELFN1 EEF1A2 SATB2 FAP RPEL1 SLC7A14 DCDC2 ANKRD29 TTC39A BCL11B FOXN4 BUB1B TRPM2 UHRF1 FOLH1 ADRB2 CCNB1IP1 AURKB LACC1 ZYX GPRC5A CDC45 EIF4EBP3 TMEM200A PCSK1N ZNF382 TREM2 ME1 FBN1 MID1IP1 XRCC2 ABCA7 BLM SPNS2 FNDC1 PKMYT1 LRIT3 MRAS KIFC1 SIRPG TTYH3 CDNF GPR162 ANGPTL2 CSDC2 ADGRL1 CDK1 GNMT LPA KRT8 PCOLCE2 SLC22A12 CXCL9 BCAT1 RAD51AP1 HAAO F13A1 SGCB H2AC17 CSTA NEB RAB3B CLIC6 GLI2 CXCL8 SLC16A10 CDC6 LGALS3 TYMS H3C4 TOP6BL LUM DTL CNTN2 METTL24 CKAP2L SLCO1A2 KIF4A CDCA2 MYBL2 KIF18B CCDC38 APOBEC3B H2BC13 FAM111B TICRR COL5A3 DDB2 LRRIQ3 HPR NCR3LG1 DNAH5 MACC1 FJX1 IFIT1 GPR174 ABR PGAP4 ACMSD STAT1 TMCO6 CEP55 SLAMF7 PTGFR DDX60 TGFBR3L RECQL4 ARRDC4 GTSE1 PIK3IP1 IFI6 TRIP13 GAREM1 OAT SLC16A3 C1orf198 DAGLA PELI2 E2F1 FPR3 PPP1R1C FSTL3 ADAMTSL2 ZMAT3 WNT9B TPSG1 CDC25C NALF2 WDHD1 MTHFD2L ROBO1 PCLAF LOXL4 ALDH6A1 LYPD1 DHRS9 VIL1 MAD2L1 SLC25A48 TM4SF19 CFAP221 IZUMO4 FAM9B HUNK H2AC16 CCL20 KIF11 NPM2
Column: media-2.xlsx-liver_biopsies_rnaseq_NASHF23vs-ensembl_gene_id

Genes (708): KRT8 EPHB2 DEPDC1 SPOCD1 SLC1A2 DHRS9 CXCL10 AURKB KPNA2 KIF2C SLC19A2 AGRN MOXD1 STMN2 KLHL29 WDR62 MEGF10 VWA3B IFIT1 GCDH EPSTI1 SGCB HELZ2 FSTL3 ALDH6A1 CNKSR2 IL1RAP E2F7 FAM9B SPC24 SLITRK3 CLCF1 METTL27 PDGFRB TPSG1 ZNF385D SLAMF8 DOK7 SLC1A7 CCDC9B CMPK2 NEIL3 IGFBP7 CRACD IFI44L TP73 ESCO2 TIGIT RTKN2 SERPINE1 RELB C2CD4A CDKN2C BUB1 UHRF1 TICRR MCM6 DTL OAS3 B3GNT5 MEIOC TM4SF19 COL1A1 PELI2 C9orf152 CDCA5 C11orf71 ORC6 BLK MDK GNMT REXO5 CXCL9 FPR3 H2AC16 ZNF382 GRIK3 TREM2 GPT2 PTPN7 CCND1 CDT1 FJX1 MTHFD1L SLC16A10 FEN1 CENPF MELK RECQL4 HECW1 SLC25A48 GALNTL6 TRPM2 CEMIP CLIC6 CCL22 SPINT2 MT1B LGSN XAF1 TMEM151A CRLF1 CENPH CHEK1 CSPG5 RTN1 SLC22A12 IQGAP3 MX2 CEP55 HUNK CYP2C19 TNFSF15 CD5 DTNA SKA3 DCN KL FBLN2 LACC1 BIRC5 CENPA SKA1 TAP1 MMP9 LOXL4 SPATA18 CFHR5 ZNF536 COL5A1 NOTUM H2BC17 CXCL8 ADGRL1 GPRC5B GPR78 COL28A1 RPS27L GCAT HMMR CHN1 ZWINT TOP6BL OMG NR4A3 H2AC11 LIF PON3 LGALS3 FAM222A ADGRG2 GABBR1 FMO1 CNTN2 H2AC14 FCAMR MKI67 FABP5 ABR GPC4 KBTBD11 HAPLN3 ZFP1 PTTG1 ADCY10 TNFRSF12A COL1A2 PCK1 FCGR1A SLC7A14 MRAS RHBDF1 TUBB3 FOXL1 SAMD9L AASS TROAP MX1 TTC9 NEK2 PKMYT1 PDGFA KCNAB2 CKAP2L FGG RCAN3 RSAD2 ADAMTSL2 H3C4 UBD GFRA3 HEPH VCAN DLGAP5 KLHL32 LEF1 RALGPS1 HERC6 ECT2 PRSS51 MAMDC4 PRSS3 NALF2 NCR3LG1 HS3ST2 PGAP4 ANXA2 CILP2 POLQ HLA-A PPP1R1A IQANK1 TRIP13 IGFBP6 CCDC38 GLIS2 RAB7B INSYN1 CAP2 ZYG11A IFITM1 HPRT1 IKBKG MAPT USP18 CYP3A4 SIRPG PHLDA3 OPRL1 GPRIN1 FANCD2 STAT1 IFI30 CENPV LUM H2AC17 C1orf198 TTYH3 LYZ ETV7 OLR1 IFIH1 DEFB1 OAT ADAMDEC1 FGA ARRDC4 MID1IP1 TOMM40L IL2RG CTNNA3 ZNF367 TRIM31 GNAZ RNF152 LPA MCTP1 ITGA3 CCR7 CDC25A SACK1G FOXP3 ELFN1 ASPM SLC35G1 ZMAT3 FBLN5 RND2 ZYX PTPRT SRC DDB2 NRM SPINT1 HLA-B NEB HPR DNAH5 RNF157 ANKRD29 SLC15A3 PIK3IP1 LTBP2 LRIT3 IVNS1ABP SORCS2 P4HA1 CENPE ITIH3 TBC1D3E SLC51B H4C8 TGFBR3L PTGIS SORCS1 COL4A4 ANLN SLC23A2 E2F3 HSD17B11 FAS GPR132 RFX5 RMI2 FASN LAMC2 KRTCAP3 H1-5 ABCA7 EMP1 SPC25 CDNF PCDH20 TMCO6 SIT1 KIF20A GPNMB BICDL1 TPPP2 WDHD1 IGF1 QSOX1 CD24 ADRB2 SNX10 AOX1 FAM111B TNFSF8 PAQR4 FOXN4 SCUBE2 FOLH1 HSH2D CCL19 UBE2C CENPK RAD51AP1 INMT PYGB ZSWIM5 KIFC1 C9 OAS2 ME1 EIF4EBP3 TRIM69 TMEM88 MMP7 PBK SCN9A IGFBP2 UNC79 SAMD9 ZNFX1 PRTG KIF15 COL5A3 MAP1A CDC25C LOC102724652 H2AC12 TTK COL8A2 CYP1A1 GINS4 DBNDD1 NDC80 CD4 CSAG3 RAD54L CENPU PCSK1N LRRC31 ISG20 SLC16A3 TENM3 FBN1 CCDC196 STRIP2 MTHFD2L PADI1 TMEM266 MAT1A TLR7 PARP12 PHF19 GXYLT2 LRRC8E GPR174 TNIP3 HJURP ROR2 MAPK8IP2 EDAR NELL2 CSDC2 FBXO2 RTP4 CD28 PTGFR GP1BA ALDH3A1 LOXL1 ITGBL1 HSBP1L1 MND1 GALP PACSIN3 CPZ H3C8 CIP2A KLHDC1 CAPG CHAF1B CERCAM PCSK2 LPL MCM10 LGALS9 DCDC2 XRCC2 GPRC5A ACMSD TUBG1 GAREM1 CCNB1IP1 COL3A1 PTGIR ADAMTSL5 GALNT17 IGSF1 TYMP NRSN2 ITGA6 LAMP3 KCNH7 WDR76 PLCH2 SERPINB8 BBC3 CXCR3 CSTA MCM2 SATB2 H2BC13 BCAT1 PTGDS SPP1 ADAMTS2 GTSE1 PCOLCE2 FAT1 RPS6KL1 NAAA NAT8 TAP2 IL4I1 THY1 DERL3 SLC12A3 MICB NIBAN2 OIP5 MAD2L1 H2AC13 GEM ASF1B LRRC39 SCARF2 RNASE1 MACROH2A2 ANGPTL2 CCNB2 ZBP1 MEOX1 IZUMO4 PARPBP PCSK5 APOBEC3B ROBO1 CLDN11 FOXM1 CCL20 CYP1A2 CXCL11 WIPF3 BACE2 FABP4 IL32 SAMD11 SLAMF7 MSX1 AEBP1 FANCI TNFRSF9 EHD4 GINS2 TFF3 EEF1A2 STIL DHRS7 LYPD1 PLP2 AZGP1 CENPM APOL3 RACGAP1 F13A1 RAD51 RASL10B PFKP GLI1 EPHA3 SUSD2 FAAH2 CDCA2 IFI6 TMEM178B CCR5 BRCA2 CD6 FAP PLAU SLCO1A2 ISG15 PMM1 BUB1B CLMB REG4 CDC45 SCUBE1 CLSPN IL27 TOP2A RGS16 CIDEC TP53I3 TRPC3 ACADSB WNT9B KIF24 IGSF3 PLP1 METTL24 LDLRAD1 LEAP2 ITK CDCA8 AEN PLXNA1 NLRC5 IFIT3 CDKN1A EXO1 AJUBA E2F8 ELFN2 TMEM232 PCLAF PRC1 MKX COMP EMILIN2 PPP1R1C TMEM200A FAIM CLXN SNX20 ERICH5 EME1 CCNA2 CCL21 ARHGEF39 CDC6 FDXR KIF11 SLC12A1 MACC1 BLM H2BC11 KNL1 TCF19 RPS6KA1 COL16A1 EDN2 TRIM22 CFAP206 KIF7 MYO5A CCL14 BHLHE41 DNAJC12 DIPK2A SPATA21 CDC20 FHIP1A PRAMEF10 DIAPH3 H4C1 CAPN2 DAGLA SDCBP2 PSMB9 C6 VIL1 CFAP221 BTN3A3 SLC19A1 NUDT13 ARHGEF16 GLI2 H3C13 BCL11B MYBL2 MCM4 TACC3 IFI27 RHCE FGB HAUS4 CLIP2 PIGR KIF18B GINS1 HGD UNC119 CXXC4 NPM2 CYP11A1 BTNL8 LRRIQ3 HLA-F TK1 UBE2T SLC37A1 THBS2 IFI27L1 CDK1 TMEM182 OSBPL6 ASXL3 CD109 FLNA KCNC2 SULF2 AKR1B10 GPC3 IL21R NEDD4L H3C14 IFI44 H3C12 NOD2 PRAMEF33 MCM5 RAB3B CLVS1 HAAO H3C11 LAMC3 ORC1 DIRAS3 NUF2 PODN APOF AQP6 KANSL1L NCAPG NCAPH LAMA3 RPEL1 CDKN3 BIRC3 FNDC1 MMP23B TMEM229B RASEF DUSP8 SYT7 CSAG2 GPR162 H3C15 ARHGAP11A KIF4A ZNF804A ARHGEF4 CHST9 DCSTAMP TYMS CENPI RIGI SLCO4C1 ITIH4 E2F1 CRYAA RRM2 DDX60 NALCN NUSAP1 HELLS KIRREL1 LAMA2 E2F2 IFIT2 C4BPA TTC39A CNTNAP1 LGALS3BP
Column: media-2.xlsx-liver_biopsies_rnaseq_NASHF23vs-gene_name

Genes (119): COL1A2 RIN1 PLB1 CAST CAB39 CCDC30 FBN1 CPOX KCTD7 ASCC3 TCP11L2 KCND2 CITED4 CDC6 DLG4 NIM1K DUOX1 ZFPM2 NEDD4L TWIST1 ZMIZ1 ULK4 PRELID2 CHIC1 ATP8B4 PDE4D PDE5A GLI3 ATG10 OSTN GUCY1B1 IER2 GALNT16 TXLNG KIF1B COL1A1 BCL2L1 MTM1 LAMC1 DOCK10 ANLN SCAMP1 EYA2 DCLK2 SSBP4 DSTYK SLC1A2 HLCS C2CD4B LYPLAL1 OTOGL GPCPD1 CRB1 THEM4 SLC38A11 COL3A1 IMMP2L ANKRD55 UBAC2 RUBCN LRMDA CDKN2B STK33 MED13 AMACR SYNE1 JDP2 STARD13 COL24A1 PTCD2 CXCL8 THEMIS2 NRXN3 LMCD1 PICALM FOXO3 SULF1 RTN3 IYD GEM CREBL2 PALLD PRKG1 TMEM120B ABLIM1 COL5A1 ATAD2B STOML2 HNRNPUL1 ARID1B ARHGEF28 TUBA1A TRIR ASB5 GUCY1A2 TMEM254 GBP2 GJE1 PTPRJ VCAM1 PDCD6IP EML1 TRAPPC2 ANO3 NMD3 DMD TNFRSF19 ZFHX3 GON4L LDHD HDAC9 HMGA2 KDM6B TMTC1 CCN2 KCNIP4 GALNT17 ANK2 RNF144B
Column: media-3.xlsx-hsc_h3k27ac_cutrun_KOvshNTO-ENSEMBL

Genes (120): CDC6 GJE1 GUCY1B1 CCN2 ATG10 STARD13 TRAPPC2 IER2 THEM4 ARHGEF28 GEM RUBCN HNRNPUL1 DUOX1 GLI3 GPCPD1 GUCY1A2 ANKRD55 AMACR CDKN2B ABLIM1 FBN1 CHIC1 LRMDA CRB1 SLC1A2 LYPLAL1 DLG4 CCDC30 GALNT17 LAMC1 RTN3 ZFPM2 PDCD6IP STOML2 ANLN MED13 ULK4 VCAM1 ANO3 ASCC3 HMGA2 JDP2 LMCD1 FOXO3 PLB1 CAST NRXN3 KCNIP4 TNFRSF19 EML1 IMMP2L ASB5 TMTC1 COL3A1 MTM1 ZMIZ1 PDE4D SLC38A11 LDHD HDAC9 THEMIS2 CITED4 NEDD4L PTPRJ OSTN UBAC2 CREBL2 RNF144B SOD2 CXCL8 COL1A1 EYA2 TCP11L2 TMEM120B KIF1B RIN1 ANK2 KCND2 PICALM COL1A2 STK33 GALNT16 ATP8B4 OTOGL DSTYK DMD DOCK10 CPOX KCTD7 PRKG1 ZFHX3 SSBP4 TWIST1 C2CD4B PTCD2 SYNE1 ARID1B BCL2L1 TMEM254 COL5A1 PRELID2 GBP2 TXLNG TUBA1A SCAMP1 GON4L PALLD SULF1 PDE5A NIM1K HLCS NMD3 DCLK2 TRIR ATAD2B KDM6B CAB39 COL24A1 IYD
Column: media-3.xlsx-hsc_h3k27ac_cutrun_KOvshNTO-SYMBOL

Genes (108): DMD GLI3 ZMIZ1 MATCAP2 KCTD7 NMD3 RUBCN CAST DOCK10 ARID1B CREBL2 TNFRSF19 IYD STARD13 HDAC9 RARA POLR3B ASCC3 LYPLAL1 DCLK2 CPOX PDCD6IP MTMR1 CSTF2T PICALM LDHD COL1A2 ATP8B4 GBP2 TUBA1A COL24A1 SOD2 GEM COL1A1 KCND2 ARHGEF28 ANKRD55 FBN1 PGD CHIC1 PDE4D TRIR STK33 ATAD2B LAMC1 SHF CDKN2B GPCPD1 GALNT16 ABLIM1 LRMDA CITED4 ZFPM2 SCAMP1 OTOGL ZFHX3 PRELID2 KCNIP4 DSTYK GUCY1A2 THEM4 GPR183 HLCS PALLD GJE1 STOML2 AMACR SSBP4 LRRN3 RNF144B NPY4R TWIST1 VCAM1 TMTC1 RPS23 CCN2 RIN1 CCDC97 ANK2 ASB5 PLB1 TRAPPC2 PTCD2 GON4L KDM6B FOXO3 ACADVL GUCY1B1 NIM1K MED13 ULK4 NEDD4L OSTN CAB39 CCDC30 TXLNG SULF1 THEMIS2 TMEM254 EML1 TMEM120B RTN3 SLC38A11 C2CD4B JDP2 IER2 CRB1 CXCL8
Column: media-3.xlsx-hsc_h3k27ac_cutrun_KOvshNTO-nearest_TSS

Genes (107): CCDC30 PALLD PLCH1 ODF2L ULK4 JDP2 ATAD2B WTAP STOML2 SHF KDM6B ULBP3 TMEM92 SSBP4 ARMCX5-GPRASP2 PRELID2 IGFBP5 RTN3 EML1 TUBA1A HDAC9 THEM4 MAMLD1 PICALM CELF1 DLG4 NMD3 LRP12 CWF19L2 COBLL1 RNF144B DSTYK COL1A1 KIF1B ANO3 LAMC1 TXLNG BCL2L1 PDCD6IP MATCAP2 ASCC3 COL5A1 PLK2 EXD2 RUBCN ANKH SULF1 GEM RPL27A ARHGEF28 TNFRSF19 HLCS CEP152 CDKN2B STARD13 TRAPPC2 DCLK2 PDGFC CFDP1 CDC6 CXCL8 ZFHX3 DORIP1 NEDD4L PDE4D ZBTB35 KCND2 GPR183 IMMP2L TAB3 ATG10 RIN1 STX10 GBP2 TMEM120B AMACR COL3A1 GLI3 ARID1B LYPLAL1 VEGFC CAB39 FHIP2A TCP11L2 NMBR KCTD7 CITED4 MSL3B VCAM1 GPCPD1 CAST FOXO3 MRPS27 CRB1 COL1A2 MED13 IFTAP ASB5 TRIR PRKG1 CAMK2D CPOX CCN2 CREBL2 ERGIC2 GON4L HNRNPUL1
Column: media-3.xlsx-hsc_h3k27ac_cutrun_KOvshNTO-active_geneSymb

Genes (26): PDE5A ZBTB41 DLG4 EIF2D PPP1CB HCAR3 RBBP5 TNPO1 STOML2 PCSK1 TMEM92 PLCH1 SIM2 CXCL8 IFNE SULF1 RARA SSBP4 YPEL2 PGAM5 TNFRSF19 CWF19L2 S100A10 SSBP2 RIN1 GBP2
Column: media-3.xlsx-hsc_h3k27ac_cutrun_KOvshNTO-cmicroc_genes

Genes (217): HNRNPUL1 GNAI3 SEPTIN7 CREB3L1 MXRA7 ANTXR1 PIP MPZL1 MED28 TNFAIP8 FNBP1 SPR UBASH3B ZBTB18 CBR4 RAD23B RIN3 TGIF1 MTSS1 C10orf105 GATA6 SPARC NFE2L3 COL1A2 ATOX1 PSMD1 MRGPRF MME DLGAP1 MMP19 BIN3 TNFRSF8 TNFRSF1A DACT1 CACNG6 NSFL1C MCU C8orf48 RMND1 KLF3 BAG2 KAT5 KRABD3 HDGFL2 NFIC PLD1 TUBD1 TMEM160 PALM2AKAP2 ARID1A PHLDA1 WDR75 LHFPL2 CRTC3 PRDM2 COL6A2 MYOZ3 COL1A1 PRSS23 PLCB4 ATP5F1B RAB5B ASCC2 NUCB1 PALLD RNF44 MYOF MIDN CUX1 FRS2 PTPN14 MNMIP1 RAI14 TCF7L2 AMOTL2 RNF144B COL14A1 ENAH HIPK2 CHSY1 DEPTOR ACTB RUVBL2 PNRC1 CUEDC1 ANKRD17 LAMB4 SSR1 PRDX3 PLOD1 ADAM28 UBXN6 GPR176 CALHM6 DCN COL4A6 SMU1 SPOCK1 COL5A2 PTPN1 EIF4A1 COL3A1 ATXN1 SPC24 COL5A1 NEBL KCNG2 SH3PXD2B TRIM25 RCAN1 IZUMO1R ITGB3 ALDH8A1 ASB1 CD248 ZNF384 TRIOBP PRR14 ASCC1 NDRG1 LGALS1 PPP1R15A PARD3 DIPK1A DDAH1 ADORA2B CCN4 OIP5 METTL13 MMP14 TMC1 COL16A1 TMEM217 PRICKLE2 KLF2 NAP1L1 DIAPH1 BAD EPB41 LDHD AADACL4 PRKG2 COL27A1 DOCK10 DGKI AP3D1 DNAL4 TRPM3 FCMR HYCC1 VSTM4 SRGAP2 ZSWIM6 TAS2R38 BAK1 PIP4P1 RUNX2 PTCD2 DHDH GABARAPL1 KCNK6 ARPC2 MAP1B COL12A1 BSDC1 ABCC5 PLAUR KCNE4 UBP1 IFRD1 KRR1 CLTA THRAP3 MIDEAS EIF4G3 NOL12 EED CUL7 SCAF8 FAM131B RRAS PEDS1 BCL2L13 GBE1 CFAP54 SEPTIN11 HSPA8 EHD1 ADAM12 GLI2 RALGPS1 SH3BP4 TMEM64 SMYD3 COL11A1 CFAP251 HCFC1R1 DNAJB12 FNIP2 WEE1 E2F3 DCBLD1 CYP2R1 ERFE HLA-DRB5 MYADM UQCC1 PRKN MN1 ABCC3 LCA5 CFDP1 CEP135 PCSK5 AKAP8L TMEM92 LRRFIP2
Column: media-3.xlsx-hsc_znf469_cutrun_KOvshNTO-ENSEMBL; media-3.xlsx-hsc_znf469_cutrun_KOvshNTO-SYMBOL

Genes (201): CEP135 PHLDA1 SCAF8 MED28 DCN HSPA8 DNAJB12 CYP2R1 KRABD3 ABCC3 DNAL4 CLTA ASCC2 PNRC1 TCF7L2 ADAM28 MME PLD1 C8orf48 AKAP8L NOL12 HDGFL2 MYADM SP5 ARPC2 RFK SACK1C MN1 TMEM217 MPZL1 NFE2L3 FCMR SPR TMEM64 AADACL4 PRSS23 ITGB3 COL5A2 DCBLD1 RAD23B KLF9 PNMA1 PIP4P1 KAT5 PRR14 RRAS RAB5B KLF2 MXRA7 EPB41 FAM131B PARD3 WDR75 ZNF384 ASCC1 C10orf105 MYOF CRTC3 GBE1 ATG4A CCN4 DEPTOR MAP1B VSTM4 GABARAPL1 LRRFIP2 GLI2 RMND1 TRIM25 AP3D1 KCNE4 PIP HLA-DRB5 DHDH CREB3L1 BAG2 COL12A1 PRDX3 CUEDC1 IKBKE TAS2R38 LDHD LGALS1 HCFC1R1 SPARC NDUFB9 CHSY1 ERFE FNIP2 TRIOBP CFAP251 RCAN1 SMYD2 PLCB4 SMIM24 SIX5 ZBTB18 NEBL LCA5 COL1A2 GATA6 HNRNPUL1 COL16A1 EIF4A1 PLAUR SMYD3 DIPK1A MIDN CD248 TMC1 ATXN1 PTN KCNK6 COL11A1 ACTB GPR176 RIN3 LHFPL2 ATP5F1B ADORA2B PPP1R15A PALM2AKAP2 TMEM160 ZSWIM6 CFDP1 TNFAIP8 RNF144B GPR137 BCL2L13 TGIF1 ARMC9 PLOD1 PEDS1 UBASH3B IFRD1 PRKG2 MMP14 BAK1 TUBD1 ADAM12 SEPTIN11 CFAP54 MYOZ3 CUX1 COL1A1 TMEM92 DDAH1 DOCK10 ANTXR1 UBP1 COL6A2 PTCD2 COL14A1 GNAI3 ENAH KRR1 TNFRSF1A ORM1 NUCB1 BSDC1 RALGPS1 HYCC1 CUL7 ANKRD17 NSFL1C ARID1A METTL13 PCDHGC5 MNMIP1 DNAJA1 RNF44 SH3PXD2B CACNG6 UBXN6 SPC24 ALDH8A1 E2F3 CCNI RAI14 OIP5 WEE1 KCNG2 SSR1 HIPK2 RUVBL2 SEPTIN7 RUNX2 EED ATOX1 DACT1 DLGAP1 CALHM6 PRDM2 LAMB4 CBR4 IZUMO1R SH3BP4 NDRG1 ASB1 PALLD MMP19
Column: media-3.xlsx-hsc_znf469_cutrun_KOvshNTO-nearest_TSS

Genes (172): CBR4 E2F3 IFT27 SHOC2 SSR3 GABARAPL1 RAB5B YIF1A PLD1 TCTN3 MPP7 MELTF RIN3 DDOST CREB3L2 HDGFL2 ZSWIM6 ZNHIT1 GTPBP2 H2AC17 CUL3 MLH1 SAP30 LIN54 CFAP36 CETN3 DNAL4 PSAP CYP2R1 HSPA8 TMEM160 AKAP8L RIN1 ELOC C9orf85 IL1B TMEM141 IFFO1 HCFC1R1 CDV3 LGALS1 NUCB1 THBS1 OIP5 GPR137 SIX5 SH3BP4 DEPTOR KLF4 NHP2 PDSS2 HIGD2A CDK5RAP2 ZCCHC24 WDR19 TNRC18 HIBADH EIF4A1 PSMD8 EWSR1 HUS1B TBC1D17 ZNF862 PTPN1 DNAJC16 KAT5 RUVBL2 MECR SDC2 DDAH1 HMGCR MSMO1 ANKRD40 MTMR12 TRIM25 RAB8A NOL6 GNAI3 NFYA TM2D2 AGPAT4 CLTA PARS2 PPP6R3 FAM174C DNAAF3 SLC25A25 XRCC3 PEX26 UQCC1 COL5A2 PIP4P1 NUMB DDIT4 TRIOBP RMND1 TUBD1 PSMA5 LCA5 MTFR2 AP2M1 SRGAP2 PCF11 ITSN1 FAM8A1 ASB7 MED28 AP3D1 PSAT1 HNRNPA0 UBP1 RNF44 CCNG2 PCNA HYCC1 CDCA2 TADA1 CCT7 ZNF384 SELENOK VEZT ACTL6A CCN4 ACADSB SLC30A5 MRE11 ZNF672 CCDC18 RBM22 GABPA SCAF1 ZNF774 MRPS23 DNAAF9 HJURP BSDC1 SPC24 CSTF3 COQ8A ZNF77 CUL7 METTL13 PPP2R5E CENPM PHTF2 GLIPR1 HDLBP EXOSC2 CDK4 UBB TNFAIP8 MON1B SAMTOR CEP135 RAD23B TMEM91 WDR75 TMEM92 SFPQ SPARC ORMDL2 COL12A1 CNRIP1 TNFAIP1 AAMP TENT5B PRR14 COPS6 CHEK2 MAPK14 ATG2A PLOD1
Column: media-3.xlsx-hsc_znf469_cutrun_KOvshNTO-active_geneSymb

Genes (684): PBX2 ZNF35 IRF2 NFE2L2 ZBTB7A ZNF770 NCOA3 HES1 ZNF675 TCF7 ATF5 ZNF268 PRDM5 MITF HMBOX1 ZNF276 NAP1L1 HIVEP3 MTF1 NR2F6 SP1 KLF6 CEBPD TFCP2 BPTF EBF1 SP2 ZNF169 TBX18 TERF1 NXPH3 E2F6 ZNF566 ZNF316 ZNF490 HIC1 ZNF821 PCGF2 MXD1 NR1H3 KLF13 GLIS3 ZNF554 ZNF148 HOXA3 NRF1 CENPB RFX1 ZBTB47 MEIS3 RORA TSHZ1 RFX5 ING4 UBP1 E2F5 ZNF431 PSMD12 ZNF484 PRRX1 ZNF652 ZNF433 ZKSCAN1 RREB1 ZNF362 IRF7 ZNF341 ZNF213 SOX13 AHR HES6 HOXB6 ZNF444 GLIS2 NR2C2 ZNF562 ZNF33A ZNF100 ZNF800 RBPJ ZSCAN31 GMEB1 WT1 ZNF710 ZNF425 ZNF12 ZNF628 EGR3 CSRNP1 BACH1 PPARD IRX3 CEBPZ MLX ZNF28 HINFP SHOX2 ZNF563 MAX NR4A1 ZNF75D LHX9 ZNF263 MEF2B HOXB4 SNAPC4 NPAS1 CEBPB ZNF579 CREB3L1 ZNF669 EPAS1 SMAD3 POU2F1 ETV5 PKNOX1 ZNF354C ZKSCAN2 ARID3A MYBL1 ZNF69 STAT5B ZNF70 ETV6 ETV2 MEF2A ZBTB38 ISL2 MECOM ZNF768 ZNF397 ZNF816 XPA RBAK ZBTB34 NCOA1 KMT2B ZNF439 ZNF264 EP300 TBP GMEB2 ARID5B ZNF408 FOXN3 TEAD1 ZNF524 ZNF304 ZNF281 MBD3 ZFP69 POU6F1 ZNF618 SP100 ZNF624 ZNF667 FOXM1 FOXK1 KLF2 ZNF517 MXI1 RXRB ZNF8 ZNF740 STAT1 ZNF682 SRF PATZ1 SP3 MBNL2 ZNF551 ZNF469 PRRX2 IRF3 ZNF317 ZNF101 ZKSCAN5 ZNF519 ZNF16 ZNF275 ZNF689 TCF7L1 SOX12 NFATC1 NFKB1 ZNF45 ZFHX3 NFE2L3 NCOA2 ZNF324B ZBTB21 RAD21 TERF2 AR ZNF527 ZNF81 ZNF529 PRDM15 NFIC ZNF592 SETDB1 ZBTB2 ARNT ZNF358 ZNF513 YY1 ZSCAN2 ZNF526 RARA ZBTB20 ZNF140 ZFP69B KLF9 ZFP30 ZNF180 CREBL2 MZF1 FOXL1 ZBTB40 EBF3 ZNF584 ZNF764 ESRRA RBM17 GLI3 ZNF197 TSC22D1 ZNF611 ZNF672 ZFAT SIM2 NFYB FIZ1 NFAT5 FOXO4 ZNF775 ZNF629 CTCF CREB3L2 ZNF823 ZNF175 CBFB ZNF765 KLF8 ZNF605 TFAP2A KDM5B MGA MEIS2 ZNF48 ATF7 HOXC6 ZNF10 NR2C1 HES4 ATF4 MXD3 ZBED3 ZBTB39 TEAD2 RARG KLF3 PRDM6 NR3C1 MYNN HMGA2 MXD4 PRDM4 XBP1 KMT2A ELK4 FOSL2 THAP8 NFATC3 THRA TGIF2 ZNF549 HIVEP2 ZBTB42 ZNF574 ZNF83 HLCS ZNF23 ZNF384 ZBTB33 ZNF202 STAT5A BBX BRF2 DEAF1 ZNF589 FOXD1 ZSCAN25 BNC1 JDP2 GABPB1 HMGA1 STAT2 ZNF250 MCTP2 SOD1 E2F4 ETV4 ZNF350 RELA ZNF34 JUN NFIA KDM2B CREM ZKSCAN3 ZNF71 ZNF430 FOXF2 ARNT2 KLF7 ZNF331 ZNF267 VEZF1 BARX1 BMAL2 PAX8 FOXP4 ZBTB1 CUX1 E2F1 ZNF121 TBL1XR1 ZNF79 ZBTB6 GATA4 ZNF324 SMAP2 LIN54 HOXC8 TFAP4 TEF DNMT1 NR1D2 HIVEP1 HOXA1 SOX9 BCL3 CSRNP2 ZNF749 ZNF117 MYC HOMEZ ATF3 TRIM21 ZNF512B GATAD2B PBX3 ZNF684 ZNF141 ZNF22 STAT3 TCFL5 MBD2 ZNF503 ZNF468 VDR ZNF239 CXXC1 ZNF75A FOSL1 PIN1 ZNF224 NR4A2 TWIST1 FOXC2 EN1 ZNF668 HOXB7 HMGN3 GLI1 ZNF3 ZNF398 DBP BCLAF1 FOXO3 HAND2 ZFP1 ZNF32 PBX1 ZNF480 ZNF771 FOXF1 ERF ZNF217 E2F3 ZNF581 RFX7 MYRF CBX2 ZFPM1 SATB2 ELF1 RUNX1 ZNF132 HBP1 KLF12 GLI4 MAFK ZNF580 NR1H2 ZNF646 ZNF532 CREB1 HLX NR2F1 BNC2 VAX2 NR1D1 HSF2 CIC TSHZ3 ZNF251 HIF1A ZFP91 E4F1 IRF1 SP140L ZFP82 ZNF696 GABPA ELF4 NR3C2 FOXK2 ZNF215 AKR1A1 ZBTB14 NKX3-1 ATF6B FOXC1 HSF4 ETV3 ZNF827 ZNF200 SOX4 MAFF ZNF606 E2F7 ZNF766 ZNF44 ZNF254 REL ZNF274 TFDP1 RARB ELF2 ZBTB12 KLF11 ZBTB43 ZNF805 SREBF2 ZBTB37 ZNF124 SIX4 ZNF687 TCF21 ZNF343 NFIB ZNF462 APEX1 SREBF1 CREB3 ZNF787 ZEB2 ZNF692 ZEB1 ZNF777 ARID3B ZBTB46 ZBTB22 KLF5 PKNOX2 ZNF37A ZNF92 ZNF33B ZNF561 ZNF786 TGIF1 FLI1 TEAD3 MSX1 FOXJ2 HOXA2 SCX ZNF273 ZNF680 SIX1 THAP1 MEF2C ETV1 TWIST2 TCF3 PURA HOXB3 ZNF335 ZBTB45 ZNF677 ZBTB17 ZNF282 ZZZ3 NFIL3 SMAD1 KLF4 USF1 TFE3 ZFP64 MEF2D IRF9 TP53 NR4A3 KLF16 NFATC4 SP110 ZNF383 PLAGL1 HMG20B ZNF449 ZNF143 SP4 ZNF219 MAFG ATOH8 ZBTB3 BHLHE41 BCL6 PLAGL2 SMAD9 HOXA5 ZNF502 TCF4 GTF2B ZNF174 PRDM8 ZNF318 TFEB ZBTB7B ZGLP1 OSR1 NFYA ETS1 NPAS2 ZNF880 KDM2A ZNF26 ZBED1 RBM7 NFKB2 AFF4 BORCS8-MEF2B CLOCK SIX5 ZNF778 YY2 ZSCAN10 ZNF639 HOXB2 MTA3 OSR2 RELB ZNF329 ZNF486 ZNF597 ZNF91 SMAD5 ZNF74 RUNX2 ZNF530 ZNF256 ZBTB18 EZR ZNF142 GATA2 ZNF568 NFYC MYBL2 ZIK1 NME2 ZFP62 SNAI1 ZNF205 ZNF85 ID1 BHLHE40 ZNF445 DDIT3 GLYR1 ZNF18 ZNF107 SALL2 JUNB ZBTB24 TBX2 JUND ZNF714 FOXO1 HMG20A TRERF1 ZNF774 MEIS1 POU2F2 FOXE1 NFXL1 GTF2I TBX3 ZFHX4 SOX17 ZNF440 ZNF207 EGR1 ELK3 ZBTB5 MSC CREB3L4 ZNF154 ZNF189 STAT6 GTF3A ZNF516 ZNF674 FOXN2 YBX3 ZNF691 FOXJ3 RFX2 ZBTB4 ZNF594 ZSCAN20 YBX1 ATF1 ZNF320 ZNF662 USF2 MAZ HOXC4 ZNF300 ZBED4 ZNF641 ZNF134 ZNF184 ADNP TCF7L2 ZNF407 ATF6 FOSB SMAD4 ZFP41 ZFX ETS2 ZFPM2 ZNF485 PLAG1 ZNF547 NFE2L1 ZNF644 CREB5 WIZ MLXIP NFIX ZNF708 TBX20 ZNF707 GLI2 FOS BMAL1 ELK1 TEAD4 PRDM10 ZNF319 TCF12 HOXA4 ZNF467 ZNF90 ZNF697 RXRA ZSCAN5A ATF2 HHEX ZNF701 GATA6
Column: media-4.xlsx-ALL_predicted_TFs_684factor_pub-gene_symbol

Genes (103): FOXP4 KLF2 TEAD4 FOXM1 SMAD9 ZNF79 ZBTB33 NFIL3 RUNX1 IRF2 RFX5 ZNF33B SIX5 MEF2D EGR1 KLF9 FLI1 ELK3 ZNF469 MAFG RELA TEAD2 TP53 AEBP1 HIF1A RUNX2 JDP2 ZNF219 PBX3 JUNB COL1A2 GATA6 SMAD2 TEAD3 NFKB2 JUN GLIS2 RARG BACH1 TBX3 SMAD7 IRF9 ETV6 TBX2 YAP1 ELK4 IRF1 TCF12 ETV5 SMAD1 ZNF652 ETS2 ELF4 NR3C1 ETS1 GLIS3 JUND ETV4 SMAD6 FOSL1 E2F1 ELF2 KLF4 ZNF319 POU2F1 SMAD5 STAT2 HAND2 HOXB4 SMAD3 REL ETV1 SMAD4 COL1A1 STAT1 NFYA GABPA UBP1 NFE2L2 TEAD1 FOSB FOS CREB3L2 ERF CUX1 POLR2B AR SP1 FOSL2 ELF1 E2F3 MYC NFE2L1 ETV3 PBX2 ZNF22 SOX9 ETV2 ZNF740 MSC ELK1 SRF ZNF354C
Column: media-5.xlsx-Supplementary_table_5_CRISPR_gu-GENE_SYMBOL; media-6.xlsx-CRISPR_screen_rawresult_2024-01-GENE_SYMBOL; media-6.xlsx-CRISPR_screen_rawresult_2024-01-name; media-7.xlsx-CRISPR_screen_result_stats_2024-GENE_SYMBOL

Genes (299): CD3D PPARD KRT8 TOP2A MSC NFYB CD68 TTN VCAN VWF GFAP ACTA2 SRF SPSB1 MSLN KRT7 FOXA1 BACH1 GLS CD24 ZBTB33 TEAD3 JUN KRT19 NYNRIN CD3E BCL11A EHF STMN2 FCGR3B CUX1 TEAD2 NKG7 CBFB THY1 GABRB3 ETV5 ALKAL2 ZFP57 MGP GOLM1 ZNF8 ETV6 TCF12 GABBR1 SACK1F PLVAP HSCB FCGR3A IL32 FBLN1 GPC3 NFE2L1 FOXP4 ANXA2 CREB3L1 NR3C2 IRF1 ZNF662 EOMES NFE2 MFAP4 RBP1 VSIG2 CXCL8 AEBP1 HOXB4 FMO2 SLC5A1 NTRK1 AR ACKR1 ITGBL1 GLIS2 HNF4G BATF RUNX1 MAFG LILRA4 PHF19 DCN TREM2 BICC1 AQP1 CHST4 ITGB2 RGS2 CLDN10 IRF2 NFIL3 CD276 SPP1 CHST9 GZMK EFHD1 ZNF684 PGR MARCO FUT4 FOS TM4SF1 MAF HNF4A C7 CCL21 DNMT1 EFEMP1 STAT1 EPCAM UBP1 ZNF469 NR3C1 ATF3 GATA6 FCRL5 LDHA IRF9 IRF8 ETV3L RARG CD79A ZNF219 RASEF CPXM2 SMOC2 RGS5 BHMT FEV CD19 GEM TEAD1 SPINT1 CCN1 RELA NFAT5 LRAT FLI1 SPI1 JUND AREG TP53 GSN TBX2 RFX5 KCTD12 SPARCL1 WT1 RBAK ELF4 CCL2 FOSL2 FOSB ELF5 REL SLIT2 NUTF2 ERG HIC1 RERGL ZNF33B ZNF354C ATG7 NFKB2 TEAD4 YAP1 MYC SPIB KLF4 ETV2 CREB3L2 GATAD2A ETV3 SOX4 KDELR3 POU2F1 CLDN23 FOSL1 MXI1 AKR1B10 ELF1 VTCN1 FXYD2 HSD17B13 RELN FHL2 KLF2 THBS2 E2F1 SOX9 SHROOM3 JUNB MSL2 ELF2 ZNF14 NFYA ETS1 MOXD1 NFIA LUM ZNF496 NFE2L2 E2F3 COL1A2 DTNA BDNF FCN2 CXCL6 PDZK1IP1 ETV1 PBX2 CLEC1B TSHZ3 COL1A1 LTBP2 DBH ETS2 ELK3 AKNA S100A6 BIRC5 UBD SP1 FADS1 SNAI1 ADIRF FOXM1 ANPEP BCL11B HIF1A EVC BACH2 ZNF740 CEBPA ITGAM ZNF319 EPHA2 UBE2C ZNF79 SIX5 ELK4 ELK1 ERF DKK3 CCL19 REST DPT DCDC2 RUNX3 EPHA3 PCK1 GNLY BCL6B MASP1 CFTR LAMC3 ETV4 PTGDS FADS3 CD163 CD8A PCCB MUC6 HAND2 HKDC1 ZNF22 SOX7 GABPA JDP2 ZNF652 ELF3 RUNX2 CLEC14A NTRK2 EGR1 NTRK3 FOXP3 IGLL5 NPNT GLIS3 TTC9 PODN GABRP OSGIN1 MEF2D PNPLA3 CD9 PBX3 ZNF254 FBLN5 EDA2R CCN2 B3GNT3 PDGFRA SPIC TBX3 CCDC80 EEF1A2 STAT2 ANXA13
Column: media-9.xlsx-Genes-Unnamed_0; media-9.xlsx-Genes-Unnamed_1

Paper: PMC11071482
